Paper: PMC12892732
Gene lists read by software from the paper's tables and supplementary files (Rummagene). Names were converted to human gene symbols, whatever the organism studied; row order is not kept.

Column: 13075_2026_3730_MOESM6_ESM.docx-0-Table_S1_Primer_sequences
Genes (9): C3, C4A, C6, C7, CCL5, CFH, CFI, CFP, IL1B
